Paper: PMC12220958
Gene lists read by software from the paper's tables and supplementary files (Rummagene). Names were converted to human gene symbols, whatever the organism studied; row order is not kept.

Column: jciinsight-10-188414-s054.xlsx-S1-Unnamed_0
Genes (22): CCL2, CCL5, CRP, DLK1, FGF1, FGF21, HGF, ICAM1, IGF1, IGF2, IGFBP1, IGFBP2, IGFBP3, IGFBP5, IGFBP6, IL10, IL11, IL6, LIF, RBP4, TIMP1, VEGFA
